Gene lists read by software from the paper's tables and supplementary files (Rummagene). Names were converted to human gene symbols, whatever the organism studied; row order is not kept.

Genes (279): EWSR1, RPP21, ARID1A, SND1, SEC61B, SPOP, MBTPS1, DCPS, HDLBP, SLC35B2, C19orf25, HSPA13, VPS52, TRAM1, CSDE1, ST6GAL1, RPL32, SCAP, FKBPL, CCZ1, UNC50, ATP6AP2, NCKAP1, DPM3, STT3B, ATP6V0B, WDR7, ACTR2, ATP6V1C1, SSR3, SPNS1, VPS41, RFK, TMED2, SLC39A9, SSR2, EXT1, NRIP1, PA2G4, VHL, RPN2, MVK, XPO5, MGAT1, EMC2, APAF1, SAR1A, ATP6V1B2, KCTD5, NBAS, RGP1, EMC6, VRK1, OSTC, SREBF2, COG3, TBC1D20, TAF6L, DPH3, MMGT1, CTSL, FASN, FURIN, VPS35, TM9SF2, COG8, VPS16, KDM6A, NPC1, HIRA, TMEM106B, AHR, TP53, FOXP4, VAC14, SLC35A1, ATP2B1, PMM2, SPPL3, RAB6A, ELOB, BAX, PTAR1, NF2, SSR4, SPHK2, SRRD, SLC35A2, KEAP1, TAOK1, MED23, RPLP2, CSK, RMC1, SPCS3, SPOUT1, MVD, DOLPP1, STT3A, SEC62, ACVR1, WDR73, TPT1, CMIP, COMMD2, MED12, HMGCS1, ARFRP1, PLAAT3, MFSD6, KAT7, ELAVL1, MAGT1, TMEM41B, EMC7, MED6, MYADM, SSR1, DPH6, DHX36, COMMD4, CHD7, ASCC2, ACE2, ACSL4, GNPTAB, MED22, CDHR3, FLCN, PIK3R4, ITGB6, DIPK2A, EXTL3, CDX2, CD81, RNASEK, PRKCSH, EP300, ASCC3, KTI12, UGP2, GPHRA, NDST1, ALG8, CASP9, GNE, ATP6V1H, COG5, DDA1, B4GALT7, VPS39, TMEM165, ANPEP, CTDNEP1, ATP6V0D1, SEC63, ATP6V1E1, SOD2, MPDU1, CCDC22, MAP2K1, LYSET, TECR, SMARCB1, OCLN, VPS33A, DERL2, PDS5B, BMPR1A, SETD3, PIK3C3, EMC3, HM13, ARRDC4, B3GAT3, AXL, WDR12, KMT2A, EGLN1, KLF5, ITGAV, CCZ1B, B3GALT6, ST3GAL4, VPS18, KLF16, RRAGA, PCYT2, UBE2J1, DPM1, PTDSS1, EXT2, MFSD12, UVRAG, CYCS, FIP1L1, IPMK, WDR18, SYVN1, CLDN1, COG1, GPAA1, VPS29, CSNK1A1, UBE2G2, CSNK2B, SPCS2, HS6ST1, ATP6AP1, FAM20B, CMAS, SPCS1, TADA1, ANKRD49, SNRNP40, BCL9L, ACTR10, COG4, FDXR, XYLT2, EIF4A1, TRIM26, GDI2, FLAD1, ITGB1, GMPPB, ATP6V1A, COMMD3, EMC4, DDX55, USE1, TOE1, SNX27, TAF1B, TM9SF3, VMA21, UGDH, MATR3, SEL1L, B2M, PDAP1, SYS1, HSCB, SP1, TEX261, ATP6V0C, AMBRA1, FBXO11, ACTG1, FIG4, GIT1, HS2ST1, COG2, RAB7A, PTPN12, PPIA, ATP6V1G1, MED15, VMP1, SIRT6, GPHRB, TOM1, M6PR, PDGFRA, PIGO, ARL1, PNPT1, ARPC4, EMC1, MPI, SGMS1, RTCB, MIPEP, CANT1, UBE2F, DOHH, EMC8, MED24, SPEN
Column: media-4.xlsx-table_hit_genes_FDR_cutoff_0_01-Unnamed_0

Paper: PMC11974880
